Source: Rummagene, which extracts columns of genes from supplementary tables. Genes are given as human symbols even where the study used another organism, and not in the table's order.

Genes (14): CCL3, IL16, CSF3R, IL34, TNFAIP2, LILRB3, LILRB1, CXCL13, LILRB4, CCL4, GAPDH, LILRB5, IL7R, IL1R2
Column: ajas-28-10-1496.nxml--Target_gene
Caption: in public databases using Lasergene software (DNASTAR Inc., Madison, WI, USA) as indicated in **Table 1**  Oligonucleotide primers used for quantitative RT-PCRGAPDHReverseCCL3CCL4CSF3RCXCL13IL1R2IL7RIL16IL34LILRB1LILRB3LILRB4LILRB5TLR21TNFAIP2

Paper: PMC4554858
